Paper: PMC10683643
Source: Rummagene, which extracts columns of genes from supplementary tables. Genes are given as human symbols even where the study used another organism, and not in the table's order.

Column: Table_3.DOCX-0-Gene
Caption: Click here for additional data file
Genes (48): AKT1, APP, ATF6, CD28, CD38, CD40LG, CSF2, CST5, E2F1, E2F4, EIF2AK3, EPO, ERBB2, ERN1, ESR1, FOLR1, HIF1A, HNF4A, HRAS, HSF1, HTT, IFNG, IL15, IL3, IL4, IL5, INSR, KRAS, LONP1, MAPT, MMP12, MTOR, MYC, MYCN, NFE2L2, POLG, PRL, RB1, RICTOR, RRP1B, SYVN1, TBX2, TCF3, TGFB1, TP53, WT1, XBP1, YY1

Column: Table_1.DOCX-0-Symbol
Caption: the entire set of 531 differentially expressed proteins are detailed in Table 1 and **Supplementary Table 1**  Click here for additional data file
Genes (525): AAAS, AASDHPPT, ABCF2, ACIN1, ACO2, ACSL4, ACTR3, ADA, ADSL, ADSS2, AHSG, AIP, ALB, ALDH16A1, ALDOC, ALYREF, ANAPC7, ANXA2, ANXA4, ANXA5, AP1B1, AP2A1, AP2B1, AP3B1, AP3D1, API5, ARAP1, ARCN1, ARF4, ARHGAP30, ARHGDIB, ARL1, ARMCX3, ARPC2, ASCC3, ATG4B, ATP1B3, ATP2A2, ATXN10, BAZ1B, BCAP31, BCAT1, BCKDK, BLMH, BUB3, C1QBP, CAB39, CAND1, CAPRIN1, CARM1, CASP3, CBX3, CCDC47, CCT5, CCT8, CD40, CD44, CD82, CDC5L, CDK1, CDS2, CDV3, CELF2, CERT1, CIP2A, CKB, CLTC, CLUH, CMPK1, CNDP2, CNN2, COASY, COMMD4, COPA, COPB1, COPB2, COPG1, COPS3, COPS4, COPS7A, COPS8, CORO1C, COX4I1, COX6B1, CPSF2, CPT2, CSDE1, CSNK2A1, CSNK2A2, CSTB, CSTF3, CTSD, CTSS, CTSZ, CUL4B, CYB5R3, CYCS, DARS1, DCPS, DCTN1, DDB1, DDOST, DDX19A, DDX24, DDX3X, DDX46, DDX5, DDX50, DEK, DENR, DHX30, DLAT, DLST, DNAJA1, DNAJB11, DNAJC3, DNAJC7, DNAJC9, DNMT1, DOK3, DPYSL2, DRG1, DTYMK, DUT, DYNC1H1, EBI3, EDC4, EEA1, EEF1A1, EEF1G, EEF2, EHD4, EIF1, EIF2A, EIF3A, EIF3B, EIF3C, EIF3E, EIF3G, EIF4A1, EIF4G1, EIF4G2, ELAC2, ELOC, ENO2, EPS15, ERAP1, ERLIN2, ERO1A, ESYT1, ETF1, EVI2B, EVL, FABP5, FAH, FAM162A, FAM3C, FARSB, FASN, FBLL1, FDPS, FDXR, FEN1, FERMT3, FKBP11, FKBP4, FLNB, FNBP1, FSCN1, FTO, FUS, GATM, GBE1, GCN1, GFM1, GGH, GLG1, GLMN, GLS, GLUD1, GMPPA, GMPS, GRPEL1, GRSF1, GSPT1, GSR, GSS, GYS1, H2BC1, HARS1, HDGF, HIBCH, HK2, HM13, HNRNPA0, HNRNPD, HNRNPL, HNRNPM, HNRNPUL1, HNRNPUL2, HPCA, HSP90AB1, HSP90B1, HSPA4L, HSPA5, HSPA9, HSPB1, HSPD1, HSPH1, HUWE1, HYOU1, ICAM1, IDE, IFI30, IFT25, IL4I1, ILF3, INPP5D, IPO4, IPO5, IQGAP1, IRAG2, IRF4, IRF8, ISG20, ITGA4, ITGB7, KARS1, KCNAB2, KIF11, KIF2C, KPNA2, KPNA3, KPNB1, LAP3, LAT2, LCP1, LIG1, LMAN2, LMNB2, LONP1, LPXN, LRPPRC, LRRC59, LSP1, LY75, LYAR, MACF1, MANF, MAPRE1, MARCKS, MARCKSL1, MAT2A, MATR3, MCM2, MCM3, MCM4, MCM5, MCM6, MCM7, MCTS1, MEMO1, MESD, MFN1, MGLL, MKI67, MOB3A, MRE11, MRPL1, MRTO4, MS4A1, MSH2, MSMO1, MTDH, MTREX, MYO18A, MZB1, NAA15, NACA, NACC1, NAGK, NAMPT, NANS, NAPA, NASP, NCAPD2, NCAPG, NCAPH, NCBP1, NCLN, NDUFA9, NDUFS1, NFKB1, NFKB2, NIBAN1, NME2, NNT, NOL6, NOP2, NOP58, NPEPPS, NRDC, NT5C3A, NUCB2, NUCKS1, NUP160, NUP210, OAS2, OGFR, P4HA1, P4HB, PABPC1, PABPC4, PARP1, PCK2, PCNA, PDAP1, PDCD11, PDCD4, PDHB, PDIA3, PDIA4, PDIA6, PEPD, PFAS, PFKL, PFKP, PFN1, PGK1, PIN1, PITHD1, PKM, PKN1, PLEK, PLG, PLIN3, PNP, PNPO, POLR2B, POU2F1, PPFIBP2, PPIB, PPP1CC, PPP1R9B, PPP2CA, PPP2R1A, PPP2R2A, PRDX1, PRDX3, PRIM2, PRKCD, PRKRA, PRMT1, PRRC2C, PSIP1, PSMA1, PSMA2, PSMA4, PSMA6, PSMA7, PSMC1, PSMD2, PSMD9, PSME1, PSME2, PSME3, PSPC1, PTPN1, PUF60, PYCR1, RAB11A, RAB8B, RAB9A, RABEP1, RACK1, RALB, RANGAP1, RARS1, RBM3, RBM8A, RBMX, RCN1, RCSD1, RFTN1, RHOG, RNF20, RPAP3, RPL12, RPL15, RPL27, RPL32, RPL36, RPL4, RPL5, RPLP0, RPS10, RPS11, RPS12, RPS13, RPS14, RPS16, RPS18, RPS19, RPS2, RPS21, RPS23, RPS25, RPS3, RPS4X, RPS5, RPS7, RPS8, RRBP1, RRM1, RRM2, RSL1D1, RTRAF, RUFY1, RUVBL1, SART3, SASH3, SEC13, SEC23IP, SEC24C, SEC31A, SEL1L, SERBP1, SERPINB9, SF3B1, SFXN1, SH3GL1, SHMT2, SIT1, SKIC3, SLC16A3, SLC1A5, SLC25A1, SLC2A3, SLC3A2, SMARCA5, SMC2, SMC4, SND1, SPCS3, SPTAN1, SPTBN1, SPTLC1, SQSTM1, SRGN, SRM, SRP14, SRP19, SRP54, SRP68, SRP72, SRPRA, SRPRB, SSB, STAT2, STK10, STRAP, STX18, STX6, SUPT5H, SUPT6H, SURF4, TARS1, TCEA1, TECR, THEMIS2, THOC1, THOC2, TIA1, TLN1, TMED10, TMEM165, TMEM214, TPI1, TPM4, TPP2, TPT1, TRAF3IP3, TRAFD1, TRAPPC3, TRIM22, TRIM25, TSN, TUBAL3, TWF2, TXNDC5, TXNL1, TYMP, U2SURP, UBA5, UBAP2L, UBE2G1, UBE2O, UCHL5, UGDH, UGGT1, UNC13D, UNC45A, UPF1, UQCRC2, UROD, USP15, USP48, USP5, UTP14A, VASP, VCP, VIM, VPS25, VRK1, VTN, WDFY1, WDR1, XPO1, XPO5, XRCC5, YARS1, YBX1, YWHAG, YY1, ZC3HAV1
